Paper: PMC11321585
Gene lists read by software from the paper's tables and supplementary files (Rummagene). Names were converted to human gene symbols, whatever the organism studied; row order is not kept.

Column: pone.0308724.s001.docx-2-FERAL_AUS
Genes (102): COL4A2, AP1S2, KLHL13, HS6ST2, TNRC18, DNAAF4, ZFYVE9, SNX13, SGCZ, CENPT, ST8SIA4, TFEC, ARL13A, ANKS1A, PARD3B, CTPS2, UNC45B, RAPGEF6, ESPN, NRK, ATP1B4, SLC30A5, PITRM1, AHRR, IL1RAPL1, XIAP, ECHDC1, AMMECR1, ANKRD44, SPRED1, NKAIN2, OSTN, SH3KBP1, KCND2, TPH1, PLTP, EDC4, HSD11B1, CA5B, TENM4, EFCAB11, DLG4, IL1RAPL2, CUL4B, NLGN1, HDAC8, SLC25A53, EFNA5, NRDC, KLHL1, FAM168A, PLS3, NUTF2, ICA1, CRX, KCNB2, ZFP90, WDR46, CELF2, TMEM164, AP2B1, NR2C2, OTC, TMEM255A, TAF15, GRIA3, TET2, TTC1, PFDN6, DCC, FNIP1, CDC6, TSNAXIP1, TEX11, RAD51B, MORC4, RFFL, THOC2, DNAJB6, RANBP17, WWOX, RARA, SLC16A11, CDYL, SLC25A14, MCTS1, GPC3, GTF3C3, NLE1, RNF146, IQCM, TAF4B, CATSPERT, RGL2, CCDC141, HDAC4, GRINA, RANBP10, TAF11, CLCN5, FAF1, SCAI

Column: pone.0308724.s001.docx-3-FERAL_HAW
Genes (89): PDZD11, SLC25A53, WWOX, KIF24, CDK7, DCC, ATR, GIPC2, STK26, STAG2, GSK3B, MBTPS2, PHEX, TRPC5, RFTN2, AMMECR1, TEX11, XRN1, KLHDC1, ACAA2, RAB27A, TCEAL8, GALNT8, C2, AFF2, ARL13A, CAMTA1, DNAAF4, FRMD7, SYCP2, SMC1A, RAD51B, MORC4, UBAP1, RIBC1, HS6ST2, TMEM223, BRPF3, PITRM1, REPS2, GABRA4, ATRX, CTNNA3, SERPINA7, TMEM164, UBE2E1, HTR2C, ENOX2, NKIRAS1, PTCHD1, MEIKIN, PPM1A, ARHGAP36, CA5B, SPEF2, GRIA3, NXF1, RIOK2, DPH6, ZNF609, SMS, QTMAN, PLEK2, ABCA1, ZNF367, CHRDL1, TENM1, RASA2, IL1RAPL2, FBXO36, NDUFAF1, IGSF1, PCDH9, CNKSR2, KLHL1, CRIP1, NRK, ST6GALNAC3, TENM4, PLCL1, CRIP2, SEC61A1, TEDC1, TENM2, RPS6KA6, MED13L, XIAP, ADAM19, ARR3
